Source: Rummagene, which extracts columns of genes from supplementary tables. Genes are given as human symbols even where the study used another organism, and not in the table's order.

Genes (6): C2 C3 C4A C5 C6 C7
Column: main.nxml--Unnamed_5; main.nxml--Controls
Caption: From **Table 4**  Details of molecular detection of SARS-CoV-2 in the effluent of control samplesORF1abC1C2C3C4C5C6C7

Paper: PMC7694560
